Paper: PMC7396444
Gene lists read by software from the paper's tables and supplementary files (Rummagene). Names were converted to human gene symbols, whatever the organism studied; row order is not kept.

Column: FEB4-10-1642.nxml--Gene_symbol
Caption: The top two up‐regulated and five down‐regulated lncRNAs are presented in Table **3**  Basic characteristics of the seven differentially expressed lncRNAsTMEM116P2RX7NBPF14ACSL1RNF32TTC3SMYD4
Genes (7): ACSL1, NBPF14, P2RX7, RNF32, SMYD4, TMEM116, TTC3
